Gene lists read by software from the paper's tables and supplementary files (Rummagene). Names were converted to human gene symbols, whatever the organism studied; row order is not kept.

Genes (17): CCDC88A, CD14, CEBPD, CPVL, CSF1R, CST3, DENND3, FOS, FPR1, GLRX, HOPX, LMO2, PIK3C2B, SCN3A, SLC2A14, SLC2A3, SORL1
Column: ol-15-01-0361.nxml--Gene_name
Caption: The top 20 DEGs in CLL samples compared with normal B cell samplesLMO2GLRXIGHV1-69DENND3CCDC88AHOPXCST3IGHV3-48PIK3C2BCEBPDFPR1CD14CPVLIGKV3-20CSF1RSCN3ASLC2A3SORL1FOSSLC2A14

Paper: PMC5738675
